Paper: PMC9470889
Gene lists read by software from the paper's tables and supplementary files (Rummagene). Names were converted to human gene symbols, whatever the organism studied; row order is not kept.

Column: ACEL-21-e13682-s001.xlsx-Young_Node-Molecular; ACEL-21-e13682-s001.xlsx-Young_Edge_Line-Gene
Caption: TMEM30A showed negative correlation with the abundance of PUFAs (Figure 5a, Figure S6a, Table **S3**)  Table S3  Click here for additional data file
Genes (46): AGAP4, ANKS1A, BST2, C6orf47, CAPN1, CD1D, CDC50A, CDKN2D, CLIP4, CNEP1R1, DMAC1, DUSP18, EP300, EPM2AIP1, ERH, FKBP15, HNRNPA3, JMJD1C, KIAA2013, KLF2, LYN, LYPD2, MAP3K8, MERTK, METTL3, MFHAS1, NUP160, PDK4, PITHD1, PLAGL2, PLXNB2, RRAGC, SF1, SIK3, SIVA1, SLC39A1, SLC7A5, STOM, SWI5, TBC1D8, TM9SF4, TMED9, TMEM106C, TPST2, TRAPPC6A, TSSC4

Column: ACEL-21-e13682-s001.xlsx-Old_Edge_Line-Gene
Caption: TMEM30A showed negative correlation with the abundance of PUFAs (Figure 5a, Figure S6a, Table **S3**)  Table S3  Click here for additional data file
Genes (41): ACCS, ADISSP, AMY1A, ANKDD1A, CERS5, CLEC4F, DGLUCY, DNLZ, EPSTI1, FNTB, GLMP, GSTM1, GSTM2, HCLS1, IFI44, IFITM3, IMP4, KCTD10, KCTD12, LAIR2, LDLR, LRP3, LYPD2, MC1R, MCOLN2, MX1, OAS3, PITRM1, RNF167, RPL7L1, RSAD2, S1PR4, SH3PXD2A, SHTN1, SLC35A5, SMC6, SNRNP35, SPSB2, SRSF5, TM7SF3, TRIT1
